Gene lists read by software from the paper's tables and supplementary files (Rummagene). Names were converted to human gene symbols, whatever the organism studied; row order is not kept.

Genes (6): MCM2, MCM3, MCM4, MCM5, MCM6, MCM7
Column: ijgm-15-5465.nxml--Unnamed_0
Caption: analyze mRNA expression and protein expression. The results are shown in Figure 1 and **Table 2**  Significant Changes of MCM 2–7 Complex Expression in Transcription Level Between BLC and Normal Bladder Tissues (ONCOMINE)MCM2MCM3MCM4MCM5MCM6MCM7

Paper: PMC9188401
